Source: Rummagene, which extracts columns of genes from supplementary tables. Genes are given as human symbols even where the study used another organism, and not in the table's order.

Genes (7): CCL2, CXCL10, LIF, IL17A, CALCA, IL13, VEGFA
Column: 1756-0500-7-233-S2.docx-0-Cytokine_Chemokine
Caption: of experimental sepsis, namely IL-1β, IL-6, IL-10, and TNF-α, in FIP mice over a **2**  Additional file 2: Table S1Changes in concentrations of chemokines and cytokines in sham- and 90 mg/mL FS-treated mice with FIP  Click here for file

Paper: PMC4022086
